Paper: PMC3056166
Gene lists read by software from the paper's tables and supplementary files (Rummagene). Names were converted to human gene symbols, whatever the organism studied; row order is not kept.

Column: v1.xml-Table_3-Gene_symbol
Genes (35): GSTM3, BFSP1, CPVL, KCNJ5, SCGN, LTA4H, TOLLIP, RAB9B, MCM6, EIF3I, MAGEA6, MCC, PCYT1B, HLA-B, CHMP4B, HLA-A, CAPZB, HSPA8, TPMT, IL32, GFAP, NFKBIB, FBXW8, SPIN1, PSMD9, PRMT2, HP, KRT8, TXNL1, ATP6V1B2, HDGFL1, CSHL1, CX3CL1, MAPRE1, AMBP
